Paper: PMC11768441
Gene lists read by software from the paper's tables and supplementary files (Rummagene). Names were converted to human gene symbols, whatever the organism studied; row order is not kept.

Column: pharmaceuticals-18-00011.nxml-Table_1-External_Gene_Name
Genes (10): HERPUD1, IDI1, INSIG1, JUN, PNRC1, SAT1, TOB1, TP53INP2, TRIB1, TUBB2B

Column: pharmaceuticals-18-00011.nxml-Table_2-External_Gene_Name
Genes (10): ANKRD1, DKK1, ITGA2, LAMA1, TAGLN, TUBA1B, TUBA1C, TUBB, TUBB2B, TUBB4B

Column: pharmaceuticals-18-00011.nxml-Table_3-External_gene_name
Genes (9): AMOT, FLNA, GLA, IRS4, JUN, TPM4, TUBA1B, TUBB, TUBB4B

Column: pharmaceuticals-18-00011.nxml-Table_4-External_gene_name
Genes (9): AMOT, BMP2, CA2, DFFA, ID2, IRS4, LRATD2, NEFM, TFRC
